Paper: PMC9072639
Source: Rummagene, which extracts columns of genes from supplementary tables. Genes are given as human symbols even where the study used another organism, and not in the table's order.

Column: Table_3.xlsx-Supplemental_Table_2-Supplemental_Table_3_The_list_of_glycolysis-related_genes_in_GeneCards_database
Caption: to previous reports, 2528 protein-coding genes from GeneCards database were selected as GRGs ( **Supplemental Table 3**)  Click here for additional data file
Genes (2317): ARF1 ADAM17 DIRAS3 CREB1 XPO1 PLCG1 LPIN3 SMTNL1 ADSL ATF4 ERH SLC5A12 SIRT3 NSD2 TNFRSF9 CHUK ZFP91 FCGR2B ZYX GRINA HOXC8 TXNDC11 CSK HMOX2 NXNL1 PON1 UPF1 MFAP1 PGAM5 ATP1A1 GPR65 ATP2B1 U2AF2 SNAI1 LIPC NDUFS1 EIF4B HSD17B10 PIK3CA HLF AJUBA TCN2 CLTC TLK1 CKM ALDH1A1 POR RELA CFLAR FSCN1 CAPG KDM2B NOX1 EP300 NDUFV2 COX6C NTPCR DLD TLR3 MAX CPSF3 HNRNPF NAT1 SAMHD1 ZIC5 PRKCE RHOD PSMD7 FKBP8 IL3 SPHK2 COPS5 SNRPB TUG1 PDHB CD276 APP WAS MGAT5 FOXO1 DAO POLK SLC25A1 SRSF6 CDKN1A PYCR2 PELP1 EFHD2 PRMT2 ACTN1 GLO1 ABCG2 DRD2 CEBPA VARS2 PPT1 EGLN3 HNF1A USP37 LMNB2 IPO7 USP8 VIM SLC2A2 RAPGEF3 ZNF211 TTBK2 VWA8 PTPN14 ADSS2 RAP2B ALB RPL15 ETHE1 SLC16A8 SUPT16H NR5A2 PRKAR1A ING5 HOXA9 BLVRB MCM7 WASF1 MSH6 RBPJ GGCX PFKFB2 PMAIP1 SLC1A5 PDHX ITGB4 CCDC85C ARID1A WBP11 FOXO6 INS CBS GLUD2 HACD3 GNB2 BAK1 NDUFA6 LTF ACTC1 KLF8 CDK6 MVD SLC4A4 MACIR NFKB2 PRDX5 STC1 NTRK1 IRAK1 PMM1 TBX15 CTNNB1 CDCA8 UGCG FBP2 VAPA MT-ND2 WBP2 TRAF6 EMG1 PSEN1 LIN7C PSMD9 MAPK7 PRKAA1 PRL NR1I3 ACTR3 RPIA THBS1 GSTK1 ELOC EED HLA-C IL33 NR4A1 DVL1 PLXNA4 TRIM63 ZNF224 JAK1 IAPP EZH2 GDA ENG GATA6 STYK1 NQO1 RRAD NDRG1 SLC16A4 FLG2 SOD1 SOD2 TSC1 CASP9 VPS33A H2BC12L POLE GSTZ1 CIRBP ITPR2 PPRC1 IL7R DHRS13 NKX6-1 MMP14 ADIPOR2 GCKR KDM6A NUDT4 ERN1 SCO2 H2BC1 ACTA2 RPL9 KLF2 DPPA4 SNRPA GABRA1 PTK2 STAT5B PTPRS PSMA4 G6PC2 ERG ADAD1 MYH4 AK4 PNKP SLC25A13 HDAC1 CDH3 CBX3 WRN DMTN ACTN4 BACH1 CDK9 HADHA CIDEC TRIM35 ZUP1 MBD1 MDM2 MYO18A MCAM HNRNPA2B1 RPN1 TRIM21 PDCD6IP TBC1D8 PRKAR2A LRP6 PTP4A2 ACSS1 CTSK SLC25A6 PFKFB4 MUC1 RBP4 LGALS3BP CCT6A CRY2 NECAB3 G6PD KHDRBS1 TARS1 BDH1 ITGAM SEPTIN7 EPO MAP4 NT5E PPP2CA SLC25A10 NR1H2 EIF4A2 RARRES1 DSC1 GSN OAS3 ZGPAT TFRC EIF6 HSPB2 MAPK10 RBBP7 MYO1G UBXN7 TERT MBP PTPA RPL14 RB1 FTL GABBR1 MIP COPB1 MAPK9 TLR4 SNU13 H1-5 MGAT2 EDARADD DNAJC7 NUBPL RPN2 TSG101 NAP1L4 NTS RETREG3 PPARD HAVCR2 TUBB2A PPP2R1A TWF1 HUWE1 KLF4 BANF1 USP5 HNRNPA3 NGB PPARA CDC20 PARP2 PRKAR1B SNRPD2 ASL IRF5 VCL PLK1 FUBP3 YTHDF3 SALL4 LPCAT3 ALDOA ZBTB7A PAK2 TIMM23B PIM2 LAMB3 UQCRC1 KIF3A CD163 EGFR GSS SERBP1 IGH GYS1 ALDH3B2 PSMC6 NEK3 COMT PSMA5 NUDT3 TMBIM6 CLOCK MPDZ PEF1 ANXA5 SPP1 MYCN CIP2A HMCN1 BCKDHA CD44 MMP1 EGLN1 SIK2 CYCS BCR DHDDS ULK2 CDK5 ISOC2 MPC1 PCSK1 RPAP2 ELAVL1 ECM1 DSG1 NUDT1 RIOK1 MGA EHHADH ARHGDIA PDP2 ARNT VIP ATF1 TGM2 ALDH9A1 KDM4D SLC25A19 AGPAT2 ACTG1 SENP2 NUMA1 PSMB10 TEAD1 PHB1 NFKBIA PIK3R1 SSB NDN TLE5 LPAR2 SNAP23 CAMK1D TXNIP AR RPA2 PPP6R1 AMOTL2 MT1M TGFB1 TNKS2 BDNF NDUFV1 HELLS USP15 BNIP3 TLR2 PCMT1 NACA SYT5 STIL KAT5 PDLIM5 CRTC1 MYBBP1A SUN2 NOS2 IL10 PTPRK SRSF3 MPC2 TOP1MT RPL5 RICTOR PPP1R8 DDB2 TUBB6 ESYT2 SLC39A14 HMGB3 GLS CAV1 RPL24 AK2 SMAD5 WWOX DLST BAG2 PSMC5 NCOA5 CPT1A ABCB1 SNCB HNRNPR TIGAR HSF1 CLIP3 HMGB2 CDK4 LPIN1 LASP1 GOT1 GDI1 H1-10 PEX6 ZC3HAV1 GLUD1 ERBIN ABCB5 LIFR PDPK1 KEAP1 ITGB1 NOS3 MAP2K2 CSNK2A1 TG KMT2D ITGAX HDAC3 SLC16A5 ACIN1 SRC YWHAE RANBP2 ATP5F1D ORMDL3 RO60 FOXA2 PIM1 NEK1 SPTAN1 ACO2 CXCL1 RPL7A ENO1 MMS19 ATP5F1B MSTN PSMC1 GPC4 PER2 MMP3 PIK3CB ASNS DYNC1H1 LGALS3 KRT7 NEK2 XRCC5 STS FLI1 NCOA2 IRS1 FARSB UXT AXL RAB33B HMOX1 AKR1A1 TIMM44 GLRX SIRT2 PGRMC1 SERPINE1 ATP5F1A GAS1 SLC8A1 SERPINH1 SV2B KRT19 KMT5A ANAPC1 CALR TKT CAMKK2 CEMIP SPART MAPK8 G3BP1 JUNB PLCE1 TPSAB1 CPT2 SMURF1 DST INPP1 SLC1A3 GNB3 PRDX6 FABP4 RFC4 NEFL APOA5 ESR2 MCCC2 DHX16 SLC25A51 LPL FCN1 DUSP9 RPL13 ADCY1 TARDBP RNH1 H2AC1 ACMSD BCL2L2 AGTR1 CYBB BBC3 TCF7L1 PCK1 SPHK1 HIF1AN TCF7L2 CS IL7 SLC38A1 NEU1 KNG1 SCN1A AKR1B1 NDUFS4 KLK10 GNG2 PPP2R2B SLC2A5 HMMR FAF2 NPPA MUL1 SNRPF TFAM BCAT1 SPARC FOXP2 PLIN2 DEPTOR METTL15 PPARG PML WWC3 PFN1 RBM25 CASP8AP2 LRRC23 ADAM2 SLC13A3 TRIM26 SMC3 PGD TXN OSTN STXBP1 HTATIP2 SETD2 SRPRA USP7 REST ZNG1A IRF3 TWNK KDM5A FHL5 NCOA1 EIF3B WNT2 ADCY8 PSMD1 MUSK ATP6AP2 SYN3 TRPC5 DAXX FBXL3 NELFCD PDK1 BRAF PBRM1 TP53I11 PINK1 SLC2A4 ME1 IL23A CEBPD HSD17B12 FOXC1 SLC25A5 CTSZ ACTL6A ACADM DPM1 CYP7A1 ALAS2 RIN1 LATS1 RORC JUN FGF2 KPNA1 EIF3D KSR2 KLF5 ADRA2A USP11 JAK2 MOG GFPT1 ALDH3B1 ERLIN2 SDCBP GRP DIAPH3 PYGM SLPI PIP MT-CO1 CPNE2 BCS1L CALCA ADH1C SPSB2 KDM1A GSK3B LENG8 NAMPT USP44 ESRRB SORD IDO1 HSP90AB1 SDS HYOU1 KL ATP5PB PABPC1 ONECUT1 DNPH1 IGF1R AMPD3 TMF1 LOX FMR1 B2M THEM6 GART HGF NUFIP2 HSPA1A USP28 ZBTB18 DBH HTN3 RAI14 OGA KAT2A SMPD1 TBKBP1 CCT3 STK11 SH3GLB1 ANGPTL2 MRPL42 NPM1 MYC PTPN1 XPC TRIP11 GNG11 OSBPL2 RBM10 EEF2 GUCY2C GPR35 CAVIN3 HMGB1 ATP2A2 IGF2BP2 CATSPERE LRPPRC ARG2 ROCK2 IL1A TP73 PDF SMARCA4 PTP4A3 FGFR1 TIMMDC1 LEP LARP4B DNAJA2 VEGFA KDM8 LRRK2 PPBP EIF5A2 FOXM1 ENO3 OLA1 GSR CA3 HNRNPD DRAM1 SSBP1 EZR TAT RPL36A POLDIP3 NF2 NCOA3 RYR1 GPX2 ALDOC HDGF TBK1 KLF10 CISD2 FOXN3 SDHA SLC2A1 LIN28A ANXA6 EMD SLC7A5 DBT CALCOCO1 PLA2G4C NDUFS2 TRPV2 SLC17A1 CNN2 ESYT1 MAGI3 G6PC3 MGST3 SLC25A29 SLC3A2 BAIAP2L1 TEAD4 BAX NKX2-1 MSN RETN ABI1 ACACA ATAD3A FLCN ITGA4 TRIP13 LIPE EEF1A1 STUB1 NDUFAF4 BIN1 APC ABCC8 HERC5 MYOF POMGNT2 CFL1 NDUFAB1 CAND1 GFPT2 NODAL NCAM1 VDAC2 THRA MPRIP MT1B GSTP1 TUBB UBE2E3 RPS6KB1 ACAT2 HTT HARS2 CAMK2B FOS ATOH8 PTGS2 ACSL3 FAS SLC25A3 MKI67 H1-4 PSMC3 PNPLA8 H3-3B PCBP1 AKT2 GNAQ ATP6V0A4 SSR1 TGFBI IKBKB USP9X ACTN3 HSDL1 CBR3 DHX9 ERBB4 TACC3 TMPRSS11B PDP1 TUBA1B HNRNPM CASP8 SLC25A22 DUSP19 NR1H3 STAT5A TMEM207 PGM1 GPC3 PPP5C ENTPD5 RHOA SMARCD3 MYL6B NDUFS3 RAB5A PSME3 PDX1 ATF6 RAP1GAP2 RPS3A CHLSN PPP4R1 SIRT5 DGAT1 LPAR3 RBM4 TUBA4B MFF MAGED1 TTF2 PNP NDUFA5 ADPGK KIAA1614 COX6A2 P2RX4 TUBA1A MYB ROBO1 HLA-A OGDH HSD11B1 GUSB SMO AQP1 UBE4B SLC16A7 CCT7 PSPH NUCLEOLIN CDIPT MRPL13 CAPZA1 CDKN3 FAM162A KDM4A SOX2 STING1 AMFR AK6 ADH7 ACE PRXL2C ZNF350 SNX9 KARS1 UHRF2 EIF5A SELP SCD IPO4 NCBP1 THRB SLC2A14 IMMT LEFTY2 SUCLG2 MGME1 XYLB TKTL2 SERPINB2 SCAMP3 SLC5A3 UCP1 CXCL12 ERCC6 MLYCD SMAD3 DNAJA3 ACKR5 CUEDC2 CDCA3 FABP12 EPHA2 MTFR2 ARL1 IVNS1ABP ABCC1 MAPK1 MAPK3 EPAS1 ESRRA NPY CBY1 PRKD3 NT5C3A NDUFAF2 RPL10 KIF2A PRNP SND1 LDHAL6B CERS6 TUBB4A FUS CSTF1 P4HTM PGK1 CKAP4 HIPK2 EIF4A3 C5orf15 OASL BTG3 GLA MTOR BAMBI ARIH2 GK BPI NR1I2 ACAT1 MAPT BMP6 RPL17 RUFY3 PSMB4 PIAS3 EEF1G MYH11 IMPDH2 ADCY9 GYG1 DNAH2 ATP5IF1 ARAF ABCE1 TAGLN2 VAMP2 RPL29 NDRG2 BIRC2 MAOB SP1 SETD7 PLD1 FGF21 RAB2A GTF2I AAMP SLC25A12 RFC2 RHO OPA1 E2F1 PRPF19 UBR5 SMG1 NDUFB10 TALDO1 C12orf57 ABRAXAS2 KRT18 CNBP FUBP1 YAP1 RALA PPIA UCP2 RARA BCAR1 NR1H4 CACYBP ADK ELK4 UBA2 ACBD3 MICU1 RUNX2 TREH TOE1 MT-CYB CYFIP1 NUDT10 LAP3 BRD4 GPNMB HSD17B4 XRCC6 SELENOW ATXN1 HNF4A CD63 ADD2 ADM AKR1B10 DVL2 USP39 INSR PFN2 ITIH3 TWIST1 ATXN10 HSPH1 RPL11 RAN NEFM COX4I1 DBI MT-ND3 EML4 IARS1 ATP6V1B2 USP6NL SURF4 ETFDH GNAI2 MUC3B CHKA MTAP ADCY4 SRSF5 FOXC2 CTBP1 BLOC1S3 TOMM20 BOLA3 S100A9 CLDN1 SKP1 TEAD2 AMOTL1 HPR FBXW7 GLI1 SQLE MRPL40 CCR7 SARS1 GCK PATJ TYMP PARK7 FKBP5 ABL1 AHNAK PDIA6 RPL26 ARHGEF7 LETM1 REN RNF31 GRPR NUDT11 CDC25C DPYSL2 SMAD4 USP22 GCN1 XPOT NFAT5 GSDMD PPAT UBA52 IPO9 PLOD2 PTPN23 TSKU MR1 GPX1 STT3A OTUB2 G6PC1 APAF1 RAB7A DPY30 KRT8 FNDC5 HNRNPC PECAM1 PYCR1 POU2F1 CDKAL1 SLC7A8 PRKAB1 PYGB IGF2 ATP6V0E2 SLC2A3 GNB4 PTPN6 PTS RBP1 IL4 ILF3 SFPQ HDAC4 KCTD2 CD28 GUCA2B SOX10 ARF4 CA8 NACC1 EIF4EBP1 ANXA10 BAG6 QDPR ATG7 PLA2G7 ALYREF TRIM28 P2RY2 PSMD2 CYB5A ATF3 GOT2 TRPM2 H6PD H1-3 KRAS FLT3 H2AC14 GNPAT HDAC8 MAP2K7 OSBPL3 FOXJ1 RIGI TRIM32 DHCR24 RSAD2 PYGL ANP32E DENND4C HSPA4 MAP1A PGAM1 CCND2 MBTPS1 MDH2 SDHB CARM1 MT-ND1 CDKN1B NDUFS7 C5AR1 INPP4B RIPK3 MIMS2 UNG PROSER2 CCT5 SMAD9 NTRK2 EIF3E RRBP1 RAB13 ARG1 TMEM126B CDK1 CYP11A1 PRKCG SRPRB RET SIM2 BTRC ANAPC4 HSPA8 ALDH1A3 VAT1 AARS1 MCL1 SFXN4 CYBA EPHB6 NEDD4 DNAJC8 COPG2 NMU HIRIP3 ANXA1 CANX KDM3A GEMIN4 TEX264 MTO1 ADAM10 CDK2 NKX2-5 ABCC3 GJA1 NOTCH1 ATP2A1 PRKG1 TSR1 EIF2AK3 HSPD1 NSF LMNA CNTNAP4 SMURF2 FTH1 CD274 UBE2I PSME2 SLC28A2 PFAS CSDE1 ADRA1A PPP1CC NPAS3 FCER1G MNS1 RALBP1 UMPS MT-CO2 PMPCA P3H3 GTPBP3 RACK1 SLC25A27 RPL3 DUT HPF1 HAT1 NCLN GCGR GAMT LIN28B CRYM ATP2A3 ZNF410 FARSA LRRCC1 TXNDC5 HSP90AA1 LMNB1 CPT1C CFTR PAICS BCL2L1 EMC3 SNRPD1 HSPA14 SQSTM1 GAPDHS MMP13 TOMM22 PPP6R3 MEST BAP1 TUFM CARD14 MLXIPL KANK1 RHOT2 GPR4 SF3B3 CFH IL6 CGB5 H4C9 THOP1 SLC25A26 ID2 CALCB IDH2 CTSA YWHAZ AGER YTHDF2 PTPN3 GTF3C5 TPM3 TEAD3 ISCU ANPEP CASP1 CDC5L AATF KPNB1 SLIT2 HK1 RMND5A MTNAP1 HK3 MAPK14 RAC1 SEC23IP STX1A MITF MTHFD1L LAMP2 TNFRSF10B MZF1 COPA DDX50 NAPG MAP3K4 KHSRP TPM2 GALK1 SREBF2 ADH4 SUZ12 AFG3L2 RARS1 UBR4 AGRP GNG4 ADH5 GPER1 GNAI1 BAD ACADSB ACSS2 TNPO1 HBG2 ARHGAP1 BHLHE40 CKMT2 IGFBP1 CBR1 COX5A ATP5PF MMP9 RMND5B CENPF NAGK VPS35 MLX NFE2L1 GNRH2 EAF2 DDX5 GFAP C1QBP HNRNPA1 SLC5A1 MFN2 ULK1 RELB SLCO2A1 ADA GNG10 GLUL DIS3 KRIT1 XAB2 GAA IL15 NRP1 ZEB1 PITPNA YWHAH VIL1 CPVL S100B JMJD1C KCNJ5 DYSF RPL13A STYXL2 PHKA2 DNAH8 PDLIM7 HNRNPUL1 SKP2 LDHAL6A MTHFD2 FAM120A ADIPOR1 SLC9A1 PPP1R1B HNF1B BARX2 GCG TIMP1 MRE11 MARS1 PXDN CD38 GLP1R TUBB3 SPTLC2 IKBKG PLA2G6 KCNJ4 RPL18 MYH9 ATN1 MT-ND5 RDH11 RUVBL1 RPL6 SPINK13 MSH2 ATP6V0C CD34 DDX3X PFKM RIPK1 PRKAR2B NDUFB9 SEC63 UBB CETP SPTLC1 RPS7 ENO2 NDUFAF1 ADCY3 FDFT1 CAP1 PPARGC1B PEPC SOAT2 BAG3 MSBP1 DLK2 P4HB PRKAA2 SLC16A12 COPB2 FOXP3 RAPGEF2 THRSP GAPDH COXFA4 FAP BMI1 CA9 USP4 SEC23A STAT1 IRS2 HKDC1 IL1B NDUFA1 GANAB PGP IGFBP7 VCP PC FCAR IER3 CASP3 SIRPA NOX4 PDIA4 MECOM RPS4X TRIM24 RANGAP1 SPEG UGDH SEC16A NEFH SLC2A6 DISC1 GNG7 SAGE1 GSDME TRIM23 INHBA ACSL1 HSPA5 CKB UCHL1 RPS6KA3 GPT RAF1 AIFM1 SNAI2 AHSA1 PDHA1 MAP1LC3A ENO4 IQGAP2 NR2F2 CRIP2 PRDX1 PLEC TYR PFKFB1 CUL2 CNP PTGES2 CTSD PSMD6 PTEN SETD3 PDK2 ALDH2 RPS6 IL22 GSDMA BPGM MRPL12 AGL DEK TSPO DLX2 SCARB2 LACC1 TNFAIP3 C4BPA NME4 TNFRSF1A BCL2 TGFB2 HSPB1 GLS2 RASSF1 SLC16A14 PA2G4 PNPLA2 GPR162 DDB1 EPRS1 PGAM2 USP10 ATP6V1E1 RPLP2 KCNJ11 ALDH3A2 EIF3L RUNX1 CCN2 FSD1 MICB DNAJA1 TIMM13 PFKFB3 NDUFS8 SLC16A3 PHGDH YBX3 TPM1 KPNA2 GNS FDXR CYGB SLC27A4 RTCB VCAN HVCN1 DCUN1D1 SHH TNFSF11 HCAR1 RPL34 NLRP3 PGK2 HP CAD FBXO31 CCAR2 GNG8 YWHAQ PALS1 MICA HIVEP2 ANAPC5 MACC1 PAK1 ODC1 EIF3A HDAC9 FGF9 CHAT CAT IFIT2 TPM4 USP24 HAGH HBA1 GNG13 BZW2 ERLIN1 GLDC SLC11A2 TNKS BSG NONO PDCD1 AURKB OGT MLXIP ACE2 BNIP3L STAT3 AXIN1 NFIX H2BC8 PEX2 DDX46 CCND3 S100A4 RPL19 ALDH18A1 PRPS1 GPD1 CCT8 PODXL2 SERPINB5 PLA2G2A TAGLN CISD1 KLK6 SLC13A5 CTSH DKK2 CD37 CRP GNAS PTTG1 EIF2S2 SENP1 TRIM59 PDK4 ATP5MG GNG5 PRKACA UTRN FKBP1A CCND1 SHC1 SQOR PFKL FGFR4 YWHAG ATIC HAS2 OXR1 POLG DICER1 TERF2IP TRIM27 KBTBD3 ACSF3 TMEM33 CNN3 PSMC2 ADCY7 IGFBP3 NCOR1 RPS13 RUNX1T1 TNS2 SLC37A4 RHBDD2 STOML2 LIPT2 ESR1 RPTOR NCOR2 TNFSF10 TYMS DLAT NDUFA11 ADAM12 NUP98 MDH1 CBFA2T3 DDOST ADORA2B PRKCA MECP2 BECN1 OGG1 XBP1 RNF8 CD36 GRHL2 EEF2K TKTL1 H2AX CCT4 MAP2K1 P2RX7 PRPF8 MED1 LGALS1 GAB1 IFIT5 SENP3 PRKAG2 LDHA SP3 USO1 CDH2 HNRNPL ADSS1 PGR OSCP1 SLC16A1 TP53 IDH3A ACSL4 DNASE1L1 GARS1 AMOT TBC1D15 HRAS SPRY2 YWHAB CYC1 STIP1 ATP5MC1 CALCR PIMREG HSD11B2 TPI1 INF2 SSR3 PIK3C3 NDUFAF5 ATP1A2 PRKDC ANKRD28 ADH6 VAPB WWTR1 ANXA2 GHRL PRMT9 TOR1AIP1 DAZAP1 FABP3 FTO XDH SMG5 MYH2 CTPS1 TTC4 SLC13A2 ALDH7A1 HMGCR OXA1L ERBB2 PGRMC2 ANK2 EDEM3 TPT1 CCL18 AQP3 SCARB1 RAD21 ASAH1 ETFB EGF TECR MPI SPI1 HADHB HMGCS2 PPP1CA SH3PXD2A LDHB CAMK4 WDR1 PKLR HSP90B1 EIF4A1 HRNR IFT88 AKT3 POU5F1 TFCP2 ADORA1 ALDH3A1 RORA ADNP PIK3C2A ME3 MPO PGM2L1 CYLD ATR PTK6 DPF2 ZFP36 PPP1CB EPHA3 UQCRC2 PARP14 FOXRED1 KLF12 ASS1 RNF20 NDUFA13 P4HA1 CCL5 SHMT2 TRAF3 CDC25A MAP3K5 CD4 SLC16A2 PCNA SPAG1 PDHA2 KIT RPL30 LPAR1 SPINDOC HMGA1 RPL21 ADRB2 CPT1B ANGPT2 EEA1 PFKP RBP3 ADORA2A SLC25A11 EIF4E MFN1 GPI VOPP1 SERPINA1 NR0B2 NFE2L2 TP53BP2 BRAT1 DNMT3A YME1L1 TF WNT5A SLC16A9 SHMT1 ESRRG YES1 PPP2R1B SLC38A2 DDAH1 HSPG2 CTSL APEX1 CXCL8 TUBB4B MAP3K14 DGKQ GPD2 NSUN2 ECI1 ISG15 ARRB1 TRAF3IP3 IFIH1 BIRC5 DDX28 PRMT5 OCIAD1 WSB1 IFIT1 LONP1 H2AC21 ADH1B ERBB3 PRPS2 NPC1 POMC YBX1 SSRP1 LIG1 CTNNBIP1 RPSA FH DCTN4 NR1D1 COQ7 AASDHPPT PDK3 GMNN SLC27A3 ACACB PPP2R5D UBA1 IPO5 DNAJB1 SEPTIN9 TNFSF13B OXCT1 EREG SRSF8 FIS1 MTREX KDR PTBP1 USF1 SUCLG1 RTN4 FOXK2 SERPINA3 SLX9 EPB41L1 RCC2 DERA ATM PRDX4 SELENBP1 RBM22 MTA1 GNG12 ME2 SLC25A17 SLC25A31 NHERF2 SEC61A1 JUND PGM2 NAP1L1 ETS1 UCP3 ETFA RECQL4 COMMD1 GNG3 CBX5 PKM CUL4B SLC16A6 GPX3 TREM2 ACP1 SFXN1 L1CAM CASP7 UBC SLC22A16 SNRPC NME1 RPL38 WARS1 IRF1 SIRT4 PRKD1 MXI1 RRM1 PPP6C TRIP6 NOS1 PCBP2 DERL3 IDH1 PARG RUFY1 SEC22B ACTBL2 PDSS2 PCBD1 NRIP1 AKT1 SNCA ACRBP PTPRZ1 CLK1 SLC16A10 ELOB DNM1L LDB3 NOLC1 PEX14 CCDC88A TPP2 CD69 PTCD1 TNF HPRT1 CYB5R3 PRKN UBE3C MINPP1 LHPP HCRT EIF2AK4 CCR5 SLC5A8 SDHC PHIP HSPA4L GYPB AK1 ALDOB MPST FABP1 SLC25A20 AGK ADCY2 GALM SLC25A33 NF1 TXNRD2 TUBA8 EPB41 XRCC1 ATXN3 AXIN2 NGF FASN SLC29A1 CCT2 ATG2B MATR3 KDM2A ACADVL PDPR FZR1 FABP5 NDUFB3 BMP15 PPM1F HMGN1 NDUFB11 NNT PCK2 FN1 CDC42 HK2 SCRN1 LBR ITGB2 CA2 SIX1 TBC1D5 CHI3L1 PDIA3 ATP1A3 GDI2 PLA1A DCD NDUFAF3 TWF2 TK1 ACADL ALDH1B1 CREBBP PSMD10 STK25 HDAC2 SLC29A2 EDN1 NUP214 CIAPIN1 HIF1A TINF2 MYO1A MET PHB2 ACTB FOXK1 HSPA2 CA12 VHL MT1E SLC30A8 AHR WWP1 WTAP GNRHR KNDC1 TP63 CRYAB CSNK2A2 NR3C1 ECD IGF1 CDKN1C BRCA1 RPL23A COXFA4L2 GNB1 CTCF FCER1A MTDH RNF146 NRF1 DNMT1 USP53 ASPH BCL2L11 NFKB1 RDX DNAJC10 MAP1LC3B VDAC1 ALK PES1 PSAT1 CLN3 RPL10A PRKACG PIP5K1C ADIPOQ USF2 ADH1A RPLP0 UBE2N PI4KA MLEC TMPO MB DBNL PPFIBP1 SLC16A11 PPARGC1A SLC4A1 SLC16A13 MUC16 P4HA2 MTCH2 IFIT3 CUL3 PROM1 ADCY10 SLMAP ADCY6 RHEB PIM3 SFRP4 PIK3CG CXCL14 FAH FLT1 PGAM4 MT1G ACLY SEPTIN2 MACROH2A1 MIF ATP6V0A1 SIRT6 CAMK2D DDX24 SLC25A4 PPP2CB RPL7 NDUFAF8 VCAM1 ACO1 TRAP1 MYH10 NDUFS6 MT2A EWSR1 DUS3L CD46 YY1 CAVIN1 PARP1 EGLN2 LDHC F5 DFFA FOXO3 LDLR ATP5F1C FBP1 SREBF1 CPEB1 SFN CTSB DHRS2 RPS8 CXCR4 RBSN GPHN ATP5F1E USP13 LAMTOR1 HSPA9 IFNG ERO1A KAT2B CKMT1A UBE3B CREM LATS2 CDH1 ATAD2 BDH2 SIRT7 KISS1 DNM2 XRN2 NME2 DPP3 SLC2A9 SLC24A3 JPT2 CDK3 HSPA1L APBA3 CDKN2A VGF ING4 DAPK1 LARP4 CCL20 SSR4 SUMO1 ZBTB2 ZFC3H1 APOC1 NPEPPS TXNRD1 LAMTOR5 SLC17A5 SDHD CLIC1 PCBP3 TNFRSF10A PRDX2 ABHD5 TAPBP SEC23B MRPL28 SLC35G2 TFAP2B NRGN COX10 PVALB RTL1 SIRT1

Column: Table_5.xlsx-Sheet1-Supplemental_Table_5_The_list_of_DEGs_in_different_GRS_risk
Caption: downregulated genes and 494 upregulated genes in the high-GRS group ( Figure 5A and **Supplemental Table 5**)  Click here for additional data file
Genes (417): B3GNT3 JCHAIN NLRP4 CWH43 SPC25 LY9 C1QL2 EGFL6 SRRM4 CLDN10 TMPRSS4 CLSPN CENPF MEI1 CD1A CECR2 SOSTDC1 CDC45 UHRF1 CIBAR2 HLA-DOB KIF18B CD6 CCR4 BHLHA15 DIAPH3 CD40LG GALNT9 TCL1A FCRL2 AURKB EPPIN GALNT5 CCL19 PNOC RIMS4 MYBPH LHX2 E2F2 PPP1R42 GGTLC2 ADAMTS14 SLAMF6 MCM10 NPHS1 CHRNA4 SLC38A3 FOSB CD5 RGS13 TREML2 FABP4 CRABP1 ROS1 TFF3 UBE2C ZNF831 IGDCC3 CR1L SH2D6 SLCO5A1 MARCHF11 ICOS MPPED2 TFF2 SIT1 EDN3 LRRTM1 CDCA7 TIFAB DAPP1 UBD C10orf90 SGO1 TMPRSS11E PKHD1L1 SEZ6L2 POLQ SFTPB PAX5 LCN6 E2F7 ARC CXCR5 CCL20 PRMT8 NPFFR2 CASP12 TERT CRYBB3 FER1L6 DTL HLA-DQA1 MYBL2 LAIR2 CA4 TRPV6 SCN1A AGTR1 CD3D DIO1 LAX1 XKR4 ALPK2 TPO WDFY4 TBX22 EYA4 P2RY10 ANKRD22 CSF2 SIGLEC12 PDZK1IP1 BTLA VTCN1 L1CAM FCRL4 P2RX5 UBASH3A TNFRSF9 HSPB7 CEACAM6 RRM2 CR1 LRP1B SNX20 SRARP RHOH CXCL13 LIPM MELK HSD11B2 STAP1 SLC5A7 KCNK16 EPYC SLC18A3 CENPE BIRC5 FCRLA LIX1 DCSTAMP CLEC17A CRACD FOXP2 S100B IGLL5 SLAMF7 TECTB CD2 DLGAP5 TCEAL6 MUC21 COL6A5 CD19 MMP12 HTR1E POU2AF1 KCNJ13 AGR3 FDCSP TDRD9 CR2 CD1E TLR10 RGS8 DRP2 ASPM FN1 IL22RA2 NPY ETNPPL FUT3 PMAIP1 LCN10 AICDA HMGCS2 IL2RG KCNK17 SIRPG COL19A1 DEPDC1B COL9A3 IRF4 MMP13 GPR87 BMP8A OCA2 MMP7 C1QL4 PTPRC ADIG ALOX5 PLA2G2D EXO1 CLCNKB SLC26A7 LOC102724971 SLC5A8 EREG MS4A1 BRIP1 SH2D1A ABTB3 FRMD5 CCL7 ODAM IRX6 DCC FCRL1 LAMB3 HTR3A ADAM12 NEK2 GPR25 TFPI2 AQP7 CD1B HMGA2 TOP2A LCN2 AMPD1 PARP15 XCR1 MT1F NUSAP1 ESPL1 C1QTNF9B TNIP3 TFF1 CTLA4 CARMIL2 PPY SAMSN1 ZNF536 IL37 FCER2 TMEM92 COL11A1 GABRG1 TNFRSF13B RNF225 WNT11 CHGB ERMN SDR16C5 ZDHHC22 E2F8 CD79A ZNF804B CARTPT THEMIS KERA IVL SFTPC PTPN22 NOX5 TTC24 ZMAT4 HJURP ESCO2 SHCBP1 SPIB DPP6 SERPINA9 DNAAF1 IGL HAPLN2 CDH16 TNC SYT1 ICAM3 GPR174 ITK HASPIN SLC22A31 CYP1B1 FOXA2 FUT9 BIRC3 STXBP5L KIT GPR18 GALNT17 CENPA CCL22 WSCD2 DEPDC1 SKA3 CXCL11 GRIK4 SFRP2 PKNOX2 FOXJ1 CCL13 HLA-DOA LYZ IL7R TRAT1 MUC1 TMPRSS6 RAG2 CD177 CYP2W1 JAKMIP2 NCOR2 CLCNKA SP140 ETV7 KRT16 MZB1 TAGAP MCEMP1 CD28 CXCL17 MSI1 CD3E TIGIT CXCL5 TPX2 MKI67 MMP3 APOA1 SFN CKAP2L GRIN2C AMBP TNFSF11 SLC28A3 ASXL3 SPX FHL1 TNFRSF17 ASF1B CXCL10 CEP55 CIMAP1C NCAPH SLC6A14 IFNG LCN8 NEIL3 KCNAB1 SLC34A2 PSG1 KRT6A SLAMF1 CLDN16 RAB27B ABCC8 LSAMP FAM111B CD180 IKZF1 SCGN BLK APOA4 CHI3L1 CXCL9 ASPHD1 ADAMDEC1 TRAF3IP3 GBP5 ENTREP2 NAT16 KIF14 LTB LCP1 SHISA6 CLCA2 DNAH9 PSG8 SAA2 SLITRK6 PTPN7 MROH2A GREM1 SEMA3D IL4I1 MT1G FLRT1 AIM2 SPHKAP IL12B ELAVL3 ARSI TEKT1 LTA BEND4 STYK1 TRHR BUB1 NUF2 NPAP1 ADCY8 NCAPG RUFY4 FLT3 BMAL2 PBK TNFRSF13C FCRL5 DMRTB1 OR13A1 FCRL3 CNTN3 SLCO4C1 ANLN CIB4 SELENOV GZMK SCGB3A1 CCR8 TMEFF2 CD3G FCAMR ZBP1
